Source: Rummagene, which extracts columns of genes from supplementary tables. Genes are given as human symbols even where the study used another organism, and not in the table's order.

Genes (190): ZCCHC3, ESPL1, SLC27A4, ZFYVE26, RAB13, GRAMD1A, RPS3, SPG21, KIF16B, H6PD, NID1, DHCR7, MRPS2, SLC27A3, SND1, MTG1, PHKA1, GOPC, DPM1, ATP2A2, POLG, TFCP2, RPL13, MOGS, NUP155, KDM2A, PABPC4, NDUFB4, PI4KA, MRPS24, LEMD3, FAF2, LMF2, DNAJC10, FANCD2, CNOT1, NUP133, MTPAP, FLII, ACSL3, FASTKD5, KIDINS220, MAGT1, UPF2, LDB1, NUP214, URB2, MTFMT, KIF2A, GTPBP10, KDSR, UBE3C, MID1, SPTLC1, RIPK1, STK38, CKAP2, SLC39A7, RCL1, GDAP1, CFAP298, ARFGEF2, TBK1, ABCD3, YTHDF2, TMED3, SEC61A1, VPS11, FRMD8, ERCC6L, TRABD, SHPRH, RPS11, NUP188, TMEM33, PRMT3, TTC39C, WASHC4, NIPSNAP3A, SEC31A, OSBP, USP9X, EMC8, TRAPPC12, GTPBP2, TBC1D9B, TOR3A, HDAC3, DMXL1, MYO1D, GULP1, SEC24B, RB1CC1, NAGLU, AGAP3, USP24, NUP107, MED16, TRIM26, UBLCP1, MTOR, SEC23B, TRMT6, FNDC3A, URGCP, SUN1, RPS4X, SMPD4, FASTKD2, LMNB2, FLNA, EXOC6, ESYT1, MTERF3, KYAT3, RAF1, RAB3GAP1, UGGT1, FPGS, AMFR, RRAGA, RPS19BP1, CHEK1, DENND4C, BIRC6, PKN2, EME1, ARFGEF1, RAB3GAP2, METTL16, SYNE2, TTC28, RADX, RPN1, RDH11, IPO8, PHC2, TENT4A, TBL2, UFSP2, TRAPPC9, REL, ADAM9, ZMYM3, SEC16A, WDR91, SEC24C, NDUFA11, FOCAD, AFG2B, GANAB, POGZ, PIGT, PIK3R4, SEC61B, CDC42BPB, MPP1, VANGL1, MINK1, DCAF15, AAAS, ACOX1, BAIAP2L1, POFUT1, ARHGEF40, FLCN, ERAL1, PABPC1, UBR1, LIMS1, SEC24D, OSBPL11, SENP1, SEC63, GIT1, LRBA, CLCN7, JPH1, NF1, POM121, OTUD4, UGT8, POLRMT, DYNC2LI1, WRAP73, MYO1B, TBC1D15, APOBEC3C, HACL2, EMC1
Column: oc5c00520_si_002.xlsx-Tab3_BL_final_list-Unnamed_1

Genes (1160): MON2, OTUD4, STAT3, YIPF5, ANKHD1, PSMD6, COG5, PPP4R3A, LMF2, CTU2, ATP6V1G1, IQGAP1, ARL6IP5, TMX1, DIAPH1, NSDHL, MORC2, PSMD4, SCRIB, ZC3HAV1L, CUL1, PI4KA, ABT1, KDM2A, STAU1, HBS1L, MTX2, DDX20, VIPAS39, RPLP0, SMC4, MRPS24, EIF4G3, RPL13A, CCT2, OSGEP, ABCD3, NUP107, THUMPD3, MYO1E, SARS1, DHX30, YEATS4, NUP205, EI24, NCAPG, SPATS2L, MAGED4, TBC1D22A, PRMT1, NHEJ1, IPO4, ATG9A, G3BP1, AHCTF1, MINK1, ORC2, SART3, SMYD3, GPS1, ASNS, SCD, SUPT5H, ATP5MG, HAUS6, ATP2A2, KATNA1, FDFT1, SRP68, CTR9, POR, TIMM44, TSC2, PICALM, POLR1A, INTS15, PTCD1, PLPP6, PIGK, MAP2K7, DOCK7, MRPS34, SAP130, YTHDF3, ARL1, VDAC3, AGTPBP1, ATP6V1H, GNAI2, UTP15, DPY19L1, DNM2, AUP1, JUP, ZC3H11A, ATAD1, FLNA, SH3PXD2B, NEMF, SLK, SEC61A1, FANCI, RPL10A, RAB1B, CDC42BPB, CCNT1, FLNC, MAP2K1, PTPN13, MRPS5, SLC4A1AP, PKP2, SEPTIN7, HNRNPLL, MAP3K21, LTN1, EPRS1, IMMT, CDC23, PSMD13, NEDD8, GCLM, DNAAF5, EZR, KAT6A, RPL3, MAPK3, RPTOR, GPR180, ATXN2, EXOC7, POLR3B, SAFB2, PHB2, DRG1, HPRT1, FAM120A, BYSL, DTL, CRAT, DDX6, MT-CO3, SLC16A1, DDOST, HM13, MACF1, RAB9A, TBC1D10B, RAB8A, WDR7, CDK13, SGPP1, NF2, NUP155, GOLPH3, CCAR1, SERPINB1, SAAL1, ABCB7, TSLIG3B, OXSR1, AP1S1, CCT5, ABCE1, RPS9, VIM, SLC7A5, ZZEF1, EEF2, G3BP2, KIF3B, EIF3C, LCLAT1, SMG8, TMEM201, HECTD3, BOP1, NCBP1, ATP1A1, SLC25A5, TCERG1, RAD21, TM9SF2, MRPS18B, ASCC1, SRPRA, ZNF622, CAMSAP3, ATAD3A, SMN1, DDX24, AHCY, FAF2, SLC27A4, CPSF3, SLC25A22, SMC3, ITPR2, ANKRD17, UBTF, MTREX, DDX51, HDAC1, RDH10, MRPL14, ADSL, GEMIN4, MKI67, CPNE1, CHID1, RPL7, DUSP9, ARFGAP2, KIF21A, XPNPEP1, TLN1, LCMT2, MTA2, OXA1L, RARS1, OGDH, AKAP8, TKT, ADD1, GNAS, PDIA6, DNAJC13, KLC2, BZW1, BRD4, RAB11A, L2HGDH, HSPD1, AP3M1, PAFAH1B3, FRA10AC1, UFL1, CACYBP, LLGL1, EED, RAP1GDS1, RNPEP, LARP4, RPL28, WDR33, RAF1, MPC2, PLOD1, RELA, ZYG11B, DAPK3, FASTKD4, TBC1D15, PRKAR1A, USP10, EXOC3, TAOK1, RAC1, TRMT10C, SCML2, TIMMDC1, PTRH2, RBM6, SEC11A, PPP2R5D, RADX, BUB1B, MATR3, PDLIM7, TBCE, TBCD, LRPPRC, DCPH1, SLC1A3, SACS, PSMA4, GTPBP6, CHTF18, DST, ARHGAP17, HTT, DCAF1, VPS18, ZMPSTE24, CUL5, PSMD11, RANBP2, MAP2K3, RUSF1, SRPRB, CDK5RAP1, TMEM11, MRPS15, WASHC4, NT5C3A, TSNAX, VPS50, AARS1, STXBP1, PLS3, EDC4, ARL8B, RTRAF, SCYL1, HLA-C, SEC22B, ATP5F1C, ATAD5, PPIP5K2, RPS5, TARS2, STAT5B, CHUK, TP53I11, PRRC2C, MTF2, COQ8A, NOC4L, SEPTIN9, NOL10, PALS2, LMAN2, PAXBP1, IFIT5, DHX16, ANLN, MYG1, GBF1, AP2A1, PSMA7, PAPSS2, CNOT2, TEFM, PRAF2, GNAI3, KPNA2, OGA, UAP1, PTBP3, DNAJC10, ABCB10, CBX8, UNC13B, JAK1, IQGAP2, NDUFS7, SLC25A25, GSPT1, YWHAQ, PSMC6, UBA5, GCN1, PIN1, SNRPE, PHGDH, EBP, BAG6, ATP6V0A1, LPCAT1, DUS1L, SKIC3, UNC45A, RPRD1A, SLC35B1, TBL2, ASCC3, PDIA5, SF3B2, BZW2, COPS2, PRIM2, CAD, RAB2A, MPP2, DCXR, AIMP2, XPO6, CUL2, ABCC4, QARS1, ATP2B4, TST, ACAD11, EEF1A2, SNX18, MCM3, IST1, ZMYM3, GSTCD, PAICS, LARS1, POLDIP3, MARK3, GK, GALNT1, ELMO2, HAT1, STAT1, RPL10, CTTN, HK1, NARS2, DYNC2H1, PPP1CA, INTS4, RRN3, RPL7L1, TTC27, IDI1, JAGN1, SPTLC1, ACOT9, SFXN2, COASY, VAMP7, MTOR, MPDU1, NIBAN2, NAE1, RECQL, CHPT1, CDK2, P3H1, DNAJC2, COQ6, CSE1L, SMARCA1, TRIM28, MYSM1, PNO1, TARBP1, MAPKAPK2, TNPO1, ST13, POLR2L, LRRC41, NIPBL, SDHC, UBE2L3, EMC3, CFL1, PRKCA, SCAMP3, SMPD4, GAK, DCTPP1, GAPVD1, PEF1, TRAP1, CNIH4, PAFAH1B2, EMC1, VRK3, NUP160, SNX5, TMED10, KATNB1, TMED2, ATP2B1, GLUD1, TP53BP1, SF3A3, MRPL18, SCO2, XRN1, PSMD7, PDCD6, HSPA13, UAP1L1, NDUFA9, ARMC8, PREP, CNOT11, MAPK1, ATG4B, STUB1, GPHRA, SNX27, ATP1B3, CCZ1, RANBP1, SLC25A1, FASTKD2, GANAB, SUZ12, NEK3, NCLN, HELLS, CLUH, EPB41L2, NAMPT, EML4, RNGTT, TBPL1, MARS2, KDM3B, EEF1E1, CEP170, CTNND1, PKN1, COPG2, KARS1, SLC35E1, PSMA3, PAFAH1B1, KNTC1, ORC4, PRPF3, ATL3, IDE, NCKAP1, IMPDH2, SEC23A, INTS1, MIEF1, ATP6V1B2, LEMD3, HSP90AB1, AP2S1, EIF3E, SRRT, OLA1, SF3B3, PTPN23, AP2B1, GSTM3, ELP3, CLASP2, SGPL1, AGK, PRDX6, ARAF, AFG2A, CTDSPL2, PTPN9, PIP4K2A, NEK9, GUF1, EIF5B, COPB1, THOC2, ASMTL, ARCN1, MT-ATP8, UTRN, HACD3, LENG8, UBA1, SMARCC1, ECPAS, DLST, RPL21, NCAPD2, RBM22, RAC3, NOLC1, PAK4, GNAI1, OSBP, ANXA2, EMC4, EIF2B3, SNAP47, ARF4, KIFBP, NHERF2, GATAD2A, DNAJB1, CYRIB, TMEM177, NDC1, RCL1, ZNF638, RDH11, CPOX, STRIP1, SCAMP4, RPL18A, EIF3B, PPHLN1, HDAC2, ZFR, TPR, RRAGA, HARS2, OSGEPL1, UBL5, TRIM25, ABL2, DIAPH2, SERPINH1, COPG1, FDXR, OTUB1, STK39, RPSA, PARN, KRAS, CHCHD3, IPO9, PLK1, PRKACB, SACM1L, AP1G1, NIPSNAP2, CLN6, GNB1, FADS1, SMCHD1, CWF19L1, EXOC8, MEN1, EIF4G1, TUBGCP4, NFIC, SEH1L, DDX39B, RTCB, SUCLG1, SMAD5, GRK2, BAG2, RAB3GAP2, HK2, MRM3, MRPL16, METTL15, DYNC1H1, FAM91A1, GSK3B, RFC1, TMEM214, MT-ND4, CBS, ZNF512B, CNOT1, SPTBN2, EARS2, RRM1, SMARCD2, SUN1, PHF8, RANGAP1, EIF2AK4, RAB5B, AURKB, MRPL23, GTF3C3, MAOA, HSP90AA1, ANAPC1, KIN, HERC4, MAP4, PANK4, ATAT1, SLC29A1, EXOC1, SBF1, RIOX2, EIF3M, NFX1, TRMT2A, SND1, PTPMT1, ALG8, OGT, PSMC2, POLR1B, TRIP12, FNDC3A, PKN2, SLC7A1, PLEC, ZW10, UMPS, CCAR2, RRBP1, USP7, SLC25A11, PI4KB, MRPL48, NEURL4, HACD2, RASA1, IARS1, RPS2, CDC5L, MTA3, MAP1S, PIK3C2A, PRKAA2, PYGL, RPAP1, FMR1, ZC3H18, PAPSS1, API5, ARHGEF2, SYNCRIP, IMPDH1, CAPN1, WDR59, MICOS13, ANK3, CCDC93, PSMD12, RRAGC, PIGS, COLGALT1, EIF2AK2, POLR2B, TOR1AIP1, CCNB1, EMC7, NEDD4L, USO1, MKRN2, POLD3, NARS1, NUP98, SFPQ, UTP14A, SMC2, NACC1, SNRPG, DNM1, NBN, IBA57, SMG1, RCN1, SSRP1, MAPKAPK3, MPST, SMG9, TM9SF3, AP1B1, CKAP2, TMTC3, HDHD5, CLTC, GEMIN5, TTF2, ATG3, HUWE1, CTDP1, POLR3A, GNA13, POLR2A, UFD1, CUL4B, LMNA, CCDC47, RFC5, MARCKS, ARRB2, ROCK2, STOM, EDC3, YLPM1, GRHPR, VPS4B, PTPA, CCT4, PDE12, SAR1A, CERS6, TNPO2, LBR, LAMP2, SPCS1, ACSL4, PTCD3, PIK3C3, CNOT9, KIF23, ZNF598, SENP3, HNRNPD, TMEM33, ATP5MF, UFSP2, CDK5, PRPSAP2, TAF6L, RFC2, DERL1, MRI1, CTU1, HNRNPDL, HNRNPU, PPP6R3, AMOT, HACL2, NHP2, PTK2, PPIB, USP28, UGGT1, GNB2, NUB1, NUP214, TRRAP, TBC1D24, SMC1A, PDXDC1, TRIP13, ROCK1, RUVBL1, MTA1, VPS35, CBR1, PIGM, PLAA, NDUFB4, PDXP, DDX3X, SIN3A, GOLGB1, ANXA6, EXOC5, TFB2M, SCAF11, SUPV3L1, CUL4A, SEC16A, PDK3, CLASP1, NMT1, HSDL2, CNN3, SLC19A1, RARS2, CCT7, EZH2, GPN1, FAM120B, HSPA1L, KHSRP, EIF3H, MT-ATP6, ZNF592, UBR4, MTPAP, AP1M1, KIF3A, CC2D1A, MOB1A, STXBP3, FTSJ1, PKP4, HDLBP, HEATR3, ARHGAP1, VARS2, DIAPH3, HSPA5, VASP, ACSL3, ATP6V0D1, TACO1, AFDN, GLYR1, NUP85, SLC30A7, GAPDH, MAP7D3, LRRC59, NUDC, IFRD2, DHCR7, ARL3, EIF5, MTFP1, PRKAR2A, PFKL, PSMD1, COPA, RFT1, TJP2, SLC25A19, TBK1, EIF4A3, VPS4A, RPS11, RBBP4, EPB41L3, NUP133, SUGP2, VPS45, PPP2R1A, MTCH2, ALG1, PSMG2, NCAPD3, TARS1, HSPA6, DHRS7B, SPNS1, CSNK2A1, EIF4A2, FSCN1, HSPA8, SEL1L, AHNAK, TRAPPC5, COPS3, COPB2, AP2A2, HSPH1, GDI2, TSEN34, NOMO2, FKBP4, DHX38, KIF5B, THEM6, TMT1A, PPP1R8, BCKDK, ATIC, UBE4A, ZBTB10, NT5DC1, UBR1, KTI12, TMEM126B, RBM4, DIMT1, OGFR, EIF3A, ATP5PB, METAP2, SERBP1, TSLIG3A, CUL3, TASOR, OSTC, EIF2S2, CAMK2G, POLRMT, ERCC6, SCFD1, KRT8, FASN, AKAP1, HPS6, WDR11, LARP4B, AAAS, YWHAZ, CYB5R1, ABCC1, ACLY, PLEKHA1, MCU, DDX31, UBA2, NSF, PPIL1, TUBGCP3, RAB3GAP1, DDX5, QRICH1, TNPO3, NAA16, NFS1, RAB11FIP1, HSP90B1, MEPCE, ADD3, GLB1, MMS19, SHC1, RHOG, BIRC6, FKBP8, ADAR, RSF1, ANAPC7, PGD, PHKG2, IFT56, PKM, DSTN, RPRD2, HNRNPUL1, EIF4G2, MPP1, MT-CO2, EIF4E, SLC25A3, PARD3, LYN, MARS1, RAE1, MYO6, IRS4, COG7, SF3A2, HCFC1, MRPL37, MAPRE1, KPNA1, DNMT3B, VTA1, ARMCX3, HNRNPL, HSD17B12, RIC8A, MARK2, PPP5C, DNA2, FOCAD, AATF, FLNB, MAP4K4, LMNB1, DNMT1, YARS1, VPS13A, HLTF, NAA25, PRXL2A, RDH14, SEC24A, EXOC4, TRAPPC1, RAB5A, STX18, MYCBP2, NCKIPSD, PRMT3, GET1, SPAST, MYADM, CKB, MAP7D1, MTX1, GPKOW, GPX8, MDN1, WDR6, LMAN1, WDR43, SHOC2, RIF1, TNIK, GRK6, GTPBP2, SLC25A10, TRUB1, GATAD2B, WRNIP1, TELO2, TMEM209, PLCG1, CAMK2D, MRPL27, ARAP1, WASL, MBOAT7, USP8, ATP6V1C1, PYGB, ANKS1B, KIF1C, RNF213, CCT6A, AFG3L2, ARHGEF1, OCRL, PAPOLA, UBXN6, GPAA1, IPO5, CMSS1, MSN, VPS53, CNOT10, CANX, HTATSF1, PLS1, EXOSC6, DDX19B, SF3B6, GFPT1, NEFM, UBAC2, ZC3HAV1, EIF2B5, SLC30A9, EIF2S1, ERGIC3, KPNB1, HYOU1, WFS1, VPS51, EPB41, RPL12, USP47, ARID2, LARS2, USP15, TWF1, DNAJC7, CBX4, PRPSAP1, MT-ND1, RRP8, INTS12, EEF1G, CYB5R3, DNM1L, COPS4, RFX1, POLR1E, SAFB, CDK9, MDC1, RPN2, DDX1, PTBP1, YES1, BRD1, INTS3, STEAP3, SCCPDH, YIF1B, CPSF1, APOBEC3C, DARS2, NUMB, DHX36, LAGE3, TMCO1, TMPO, SLC25A13, GNE, PFN1, CORO1B, UBA6, HBA1, NPEPPS, OSBPL8, EIF3G, RNF20, RNF40, EIF2B2, IPO7, NRDC, EIF2D, AAK1, PRKCI, FHOD1, BPTF, CAPN2, MRPS9, DMAP1, PSMC1
Column: oc5c00520_si_003.xlsx-Tab1_hMOR-BRET-ID_interactome-Unnamed_1

Genes (2030): GRK5, PSD4, BCAP31, CLDN1, RNF43, KCNK3, VSIG2, ELMO1, SLC19A2, FILIP1, TMEM170B, ADRA1A, FZD8, FGD5, PIK3CG, DOCK8, GPC3, SWAP70, PPP6R3, PALLD, KIF14, DAG1, SKAP2, PTPRT, RFTN1, CDCA4, TCIM, BAIAP2, ABRA, CXADR, KCNQ1, PCSK9, GPHN, CD22, ALOX15, ITGB5, LY6G5C, SELPLG, RAP1GAP2, GPR156, ADGRB1, LANCL2, CASR, PTPN3, NISCH, LAT2, TULP3, KCNA2, GPR142, CEMIP, HRAS, MDGA1, LRP6, MYO10, GAPVD1, RDX, MAP4, GPR15, TIAM1, CCDC25, ZGPAT, MCC, TRPV2, TBC1D10C, PTPN22, CKAP5, TNFSF15, SLC22A8, TSPAN4, TMEM100, FGF10, KCNC1, DSPP, NUBP1, IL2RB, AKAP9, SELL, BCL3, CDH4, TCAF2, CORO1B, DUOX1, OPN4, TSPAN9, SLC6A6, EFNB2, CHRNA9, HDAC11, ITGB7, SERPINE2, ATP2B3, PRR7, TMEM150A, CACNA1H, ADAM10, ARL4A, RHAG, VCAM1, FCHSD2, GLRB, CLDN4, CCDC124, TBC1D10A, IFT46, PDE4D, PMS2, SIPA1L1, EMP3, GRB2, BLNK, ARRB2, TDG, RNF114, ENTPD6, PPP1R12A, CAVIN2, PDGFC, BORCS5, LY96, GP6, CD109, MICAL3, ASPH, CLEC4G, PTPRC, FLOT2, CARD11, TREM2, ATP4B, PDZD11, SLC2A3, NMUR2, CMKLR1, POU2F3, FCGR1A, NOTCH3, CDC42EP4, SPPL2A, ALPG, ICAM2, IGFLR1, ACVR1B, MNMIP1, GCGR, DUOXA1, HVCN1, NPHS1, TLR9, ABCA2, TTYH3, AGTR1, GP2, TRPM4, JAM2, ATP1B2, C9, CNRIP1, KCNK4, KCNJ4, C8A, HFE, ITGA8, RAB21, ACIN1, C7, KCNE5, DAB2IP, SLC29A2, CPAP, UBE2QL1, PRRG2, STYK1, SDCBP2, CYTH4, ATP2B4, CYTH2, RAPGEF6, FZD2, LNPEP, CEACAM1, MAF1, APPL1, USP4, RASA3, TMEM63B, LRRC7, ERBB3, INPP5F, USP21, RAB11FIP4, SLC2A1, EIF5, DUSP3, CALCR, NOTCH2, CD79B, KLRC1, ARHGAP44, NEDD4, ANKRD27, MARCHF1, IGF1, ITGA1, CLCN2, OSMR, SCN4A, PECAM1, CD177, ATP8A2, SIDT2, SCIN, PFKM, FER, MIP, IGF1R, CD28, CD74, FBP2, FTO, UNC5C, SLC14A1, SCRIB, MYADM, FLNC, NPR2, CLDN17, ABCB11, SLC6A1, SEMA4F, DCUN1D3, TRIP6, CD164, AQP9, TIRAP, NOX1, KCNA1, SLC52A3, SLC39A6, LHCGR, TTF1, BRPF1, CSK, SYAP1, NRXN2, PTPN13, PPP1R13B, HCN3, NEU3, CHRNA1, SNX5, SLC6A19, VPS28, MTNR1A, TES, ESYT3, GRIA1, CD86, UBAC1, F11R, LRRC52, SLC13A5, TGFA, AVPR2, PIP4K2C, KCNK18, ING2, SYMPK, CALHM1, NTNG1, COPRS, EPHA5, FZD4, PRKG1, CFLAR, CTSG, KDR, HAS2, ROBO1, CLEC6A, TGFBR1, GALR1, AP2A2, GFRAL, LMAN2, SLC44A4, MAGI1, EPHA1, SLCO2B1, DMTN, SLC4A1, GPRC5A, PLEKHA4, BMX, GPR62, SLAMF6, ANO6, LRRC8B, ARL14EP, DLG1, NDC1, ATP8B2, DRD4, OPN3, LRRC45, NLRP10, CELSR1, CD3G, GJD3, PPP1CA, SLC26A6, SLC2A13, GNB2, STK16, ITGA10, TDP1, EVPL, FGFR2, CD34, CAV3, CDH13, C5AR1, ARHGEF5, ATP1B1, MC1R, IFITM1, SLCO1C1, DSG2, LRRC8C, RAB3GAP2, HINT1, PTPRCAP, RHO, CDK14, SH3YL1, PTPRZ1, NKD2, GPR37, ABCC4, YIPF4, PTGIR, EHD3, OXGR1, FZD3, SNF8, CACNG7, CBL, RASSF2, FGB, MFSD2A, SGCD, CTTN, GAPT, DVL1, SNX4, AKTIP, AFAP1L2, CAVIN3, COG3, CDV3, SELP, SIT1, SDR16C5, GNAI1, WLS, SLC16A11, PARD3, GYPA, PTGIS, CXCR3, ADCY3, KCNA4, KPNA2, RIF1, ARFGAP2, GABRG1, ACKR3, MOSPD2, CACNB3, ANXA4, OSBPL2, SLC6A3, CCDC62, CORO1C, PGM5, DSC2, CACNA1D, SLC2A2, TPRA1, TRABD2B, DUSP15, SH3D19, SLC30A8, ANXA13, GNG2, NEXN, ITK, TMEM266, ADCY1, SLC12A2, CMTM6, TLCD3A, RASGRP4, BICD2, CLRN1, C2CD2L, KCNN2, AIP, PHPT1, CGAS, RHOC, CSNK2B, APH1B, MRAP2, CLDN5, TM4SF1, FES, ADAM22, SLC48A1, FLT4, RND1, RHBDL2, SLC19A1, PPIP5K1, LRRTM1, RAP2B, IFNAR1, ERBB2, XRN1, S100A3, SEPTIN2, TLR2, KANSL2, FLAD1, HPN, CLDN7, PTCHD1, CORO1A, GRIN2D, ECSCR, RAPH1, USP6NL, MIF, FRMD7, ANO9, SLC5A3, GRIN2C, ABCB5, FRMPD1, POPDC1, RASAL1, PLEKHA1, ADORA1, SNX18, GRM5, THSD7A, ADI1, ARHGAP18, TESC, MTSS2, PKP3, MFSD2B, CHD1L, HDAC6, LRRC26, ARHGEF40, ANXA3, PTPN7, IL16, CHRM3, MAGI2, ADRA2A, DNAAF1, SLC7A14, GPC4, SLC50A1, JAM3, CDH3, SPATA13, SPG11, SLC52A2, CDH1, SLC1A4, IFNLR1, TM4SF20, USP8, RILPL1, FRMD8, ITGAL, MAEA, RECK, PDGFRB, CD53, DIS3L, ATP7A, KIF18A, PLCG1, STK10, LY6G6C, AQP7, LRRC55, SLC30A5, NLGN1, FGFR4, MYMK, YES1, NFKBIA, NSF, GRIP2, SLC24A3, ARRDC3, KIF20A, CLDN9, NUP85, SLC5A7, MAPT, SLC4A2, PDZD2, ZDHHC21, SLC29A1, F2RL3, SLC40A1, RIGI, ITGA5, RRP8, TNFRSF14, MRGPRF, RTN4, AHNAK, ULBP1, CAV2, MYO1A, AGER, GRM1, EFNB3, PAK1, SLC26A7, HTR1A, RAB13, ENO2, SLC16A10, AMBP, ITGB1, ENPP1, LMBR1L, CD4, ABCA7, MADD, LPAR1, ILK, GPC1, BAMBI, SDCBP, KCNH1, ERLIN2, FCRL6, GRIN1, JUN, SCIMP, HCRTR1, CHRNA2, CXCR4, PDZK1, KCNT2, MLC1, NRSN2, SIPA1L3, OSBPL3, PRKAR2A, CACNA1C, ARHGAP12, KCNG4, DFFA, FGG, CCDC70, EPHB3, HYAL2, RHPN1, CD37, GGT1, UBAP1, GNA14, ECT2, YTHDC1, NCOA1, RAPSN, GPSM1, GBP3, TMEM119, B2M, XPO6, TMEM67, SVIL, NOD1, KLHL41, EPCAM, FAT1, FXYD6, LPAR3, TRPV6, MEGF10, EPB41L1, GFRA3, LGR4, ARHGEF1, DUOX2, CROCC, AXIN1, SPHK1, ITGA4, BMPR1A, FPR2, ITGA11, LAIR1, SLC7A8, DPEP1, EHD1, NHERF1, PSD, GLO1, EEF2, CACNA1A, SCNN1B, CMKLR2, CPNE7, TSG101, BACE1, TYROBP, ESAM, TRPM2, RPL36A, DNER, PXN, GPR4, ELAPOR1, FLRT3, KCTD7, OSCP1, ITPR3, FLNB, MET, PARD6B, SLC26A8, GABRB3, MPP1, UBE2C, NPFFR2, EFNA5, WNT3A, SUSD2, SLC51B, PKN1, NCF4, RALGAPA2, LRRC8E, SPRR1B, FAS, CTNNB1, FAM174B, ARRDC2, GNAQ, PHF7, ADAM17, PLPP1, AKAP12, RIC8B, GNA13, TRDN, DRD1, ATP8A1, PTH1R, TRIM16, TACC2, LRPAP1, SHANK1, PDE4A, PROM2, XRCC5, MYH9, CIP2A, GFI1B, INSC, GPR50, LYZL6, SLC26A11, CRACR2A, APBB1IP, PTPRJ, COL25A1, NHERF2, AMER1, ABCG5, KCNG1, CORIN, MVB12B, EPB41L4B, BAG3, NTRK1, P2RX7, NAA35, ITGB3, RAB23, KCNAB1, ARHGEF2, BIN2, ABCG4, CNOT12, CTLA4, HDAC8, PACSIN2, MARK1, DDR2, CCRL2, ABHD2, METAP2, TACR1, PAWR, TCAF1, RAC1, SLC24A1, EMP2, RHOQ, MS4A1, HCFC2, SMPD1, STRA6, MGST2, CD81, STAU1, SLC2A7, ADA, CD55, FSHR, ATP6V0A4, ADCY9, SLC26A4, PPP1R16B, MAP3K7, ADGRB2, CD8A, SLC22A2, DDX3X, CDHR2, SLC5A12, H2BC18, MR1, RASSF3, FLNA, EFNB1, SLC41A3, SLC17A1, ARHGEF39, PVRIG, CHRNB2, RAB22A, SLC23A2, SLC1A1, GPR135, LY6G6D, ARID2, CD70, PRTN3, SLC16A3, DPP10, MMP14, ACE, CUL1, PARM1, ITPRID2, CD5, CATIP, FOLR1, NCS1, KCNS3, GRAP2, ABCA6, ENO3, EPS8L2, SLC4A5, CD200R1L, PTP4A1, CXCR2, KCND3, EFR3A, PLAUR, TRAT1, CARMIL3, CEP295, NCK1, LDB2, ERMAP, LRRC8D, NEDD4L, RASGRP2, BAG4, KRT2, CRHR1, CPPED1, ACE2, CDC42SE2, SCNN1A, MARK2, IL4I1, DRD3, SLC7A13, EPHA2, MCTS2, SERPINA5, PTGER3, FOLR2, DAGLA, MPZ, PIGQ, DOCK4, APC2, CD63, CHMP2B, APCDD1, CD68, HTR3B, CCR6, CD44, PKD1L3, SNTG1, MELTF, CACNA1G, CLASP2, ARC, ACP3, LRRC38, NID2, FTCD, CX3CR1, ADRM1, GJB2, CACNG6, MELK, FFAR1, EEA1, TMEM123, KISS1R, DGKB, KCNIP4, CD38, RAMP3, CCNY, TOPBP1, ATP6V1B2, TGM3, MUC13, ATP6V0A1, DRD2, SLC22A12, CDH8, ENPEP, ZAN, ANXA8, NIBAN1, EPS8L1, DCST1, CDH26, TBC1D24, ARHGDIG, TGFBR2, RIN1, AKAP5, TFPI, F2R, KCNG3, PLVAP, UTP20, SLC67A1, INSR, SLC17A3, LDLR, SCN4B, HTR2B, MS4A4A, KRT1, OCLN, HCRTR2, KATNB1, SCN9A, PKN2, STEAP4, EPHB2, KCNA10, ADIPOR2, MYOF, NFASC, KRT19, FZD7, S100A6, THBS1, ADGRE5, CD200R1, NMT2, RFFL, MALL, RAMP2, MAS1, F2RL1, FGFR3, MYLK, INPP5K, BEST1, GRM4, RGS3, NRXN3, JUP, CARMIL2, CD2, ACVR1C, EPB41L3, SOX11, SSH1, PTPRM, TICAM2, ADGRG6, CACNA2D1, SPPL2B, SLC7A6, PLCD4, SLC2A4, GAP43, FFAR4, SLC4A4, LIPH, SPRR1A, ITGB8, RS1, CDC42EP3, KLRK1, ITGA3, APLNR, OPN1SW, ITGB2, CD3D, RNF146, ACKR2, CD46, TGFBR3, ADGRL3, IQGAP1, NEO1, SGCB, SLC22A6, IL4R, EHD2, P2RX2, PLD1, EZR, VAMP7, KCNQ3, ABCB4, RTN4R, HCAR2, STBD1, DNAJB4, GRAMD1B, HRNR, ARRDC1, NRXN1, DNAAF4, DGKQ, KLHDC8B, KIF21A, GYPC, CNIH2, KCNK9, PIK3C2A, TRAF6, TBXA2R, AQP3, DES, TNFRSF21, HEPH, RHCG, ANKRD13D, RPSA, KLRC2, FLCN, IFNL2, OPRL1, MAP1B, PICALM, PLS3, ATP1B3, CEMIP2, SLC22A5, PODXL, HCN2, BAIAP3, SYTL1, PDCD6IP, PAFAH1B2, TRADD, CCR1, TLR4, BCAR1, DKK1, ENOX2, KCNE1, POLE, TEK, SUMO1, LAX1, POPDC2, ITGB6, RNF34, ROR1, LAMP3, SLC22A13, RELL1, STIM2, CNTNAP2, ABCA3, ANKRD13B, DPP4, SYTL2, DAB2, DXO, NAIF1, NUP35, PIGN, L3MBTL1, ATP6AP2, CNTN2, ACVR2A, ACTL6A, GGT5, AKAP11, NCAM2, CHRNA4, SNTB2, CMYA5, ETS2, MPHOSPH8, ACVR1, PDPK1, ABHD17A, S1PR2, NCF1, HJV, TSHR, ANPEP, SLC10A7, DAPK1, PRMT8, AXL, LPO, SLC17A5, STAB2, FGA, CD84, TNK2, EPHA7, IHH, TFR2, SHROOM2, TMEM88, TNFSF13B, ATP7B, LAPTM4B, GABRB1, ADAM8, LRP12, RGS2, GPR37L1, CSPG4, PPP1R9B, IFNAR2, DRD5, HARBI1, PKP2, HIP1R, CDK7, GSN, ARAP1, PIM1, PNISR, BOLL, GLRA1, CDAN1, CLN3, ATP11A, OSBPL7, STX11, SLC16A7, SNX15, RCCD1, MYH10, BACE2, SLC1A6, BBS4, ENPP7, SCNN1G, CD247, ADGRG3, FCER1G, CCDC8, PLEKHH2, CHRNB1, RASGRP1, LRRTM2, TENM4, GPR85, TSPAN15, PDS5A, FSCN1, STX7, SLC51A, PRCD, STAT2, PANX2, NFX1, ADD2, ANO10, IFNGR1, IL6ST, IL23R, SLC39A1, PMP22, GRM7, VPS4A, KAZN, ICOSLG, TNFRSF8, BDKRB2, C5AR2, P4HB, PKD1, CLEC5A, KIR3DL2, SGMS2, GJA8, CDHR3, SEPTIN5, LIPI, HTRA1, SCUBE3, LIN7C, PLIN4, SLC7A9, GPR61, ITPR2, NPC1L1, FGFRL1, EXO1, SUSD3, PKHD1, EPHB4, STXBP3, AFDN, KIT, FFAR2, ATP1A3, ANKRD36, KATNBL1, SYK, ASIC3, HIPK3, ITGB4, P2RX3, OPN5, TMPRSS5, ADAM12, LPAR6, S100A16, FHIT, IFITM5, TMPRSS2, IL1RAPL1, SIRPA, PKD2, KANK1, HRH1, PALM, SHROOM4, UBQLN1, SCN2B, BTK, PIK3C2B, CLCN5, GPR143, DLC1, ECE1, SH3BP1, ARHGAP19, CNOT2, BASP1, STXBP2, CHP2, GABRA5, FZD5, SLC4A7, C8B, NMT1, MUC1, PACC1, LTB4R2, STK26, ARF4, CDH15, ADK, PLA2R1, TMEM127, JAK2, LRP2, CLEC14A, EGFR, ARID4A, WNT2, CYLD, VAPA, KCNE2, SLC2A9, TMEM117, CAVIN4, OPN1MW, LY6G5B, WIPF2, MGRN1, GJA3, RHBG, IFITM3, TACR2, KCNA5, KCNMB2, PIGU, SLCO3A1, SLC22A7, ENPP6, PHLDA3, TSPAN33, CD8B, SNAP29, GPR183, NTNG2, ABCC5, SLC5A1, GPD1L, ADORA2A, FPR3, PRKCZ, GEM, PLSCR2, CRTC1, ATP9A, SLC4A1AP, OAS3, SLC26A9, PHLDB2, DAPP1, SLC4A3, SPRR2D, APLP1, TRPC6, TENM2, SLC35G1, FNBP1, IL33R, PSCA, LZTS2, SLC7A1, CYTH3, EPB41L5, PRKCH, SLC16A2, SLC16A8, BMP2, KRIT1, TSPAN14, DSC3, ITSN1, RGP1, CLDN11, GPIHBP1, DIRAS2, AKAP7, GRIK3, SLC6A9, EPS15, PTPN4, SEC16A, CDH2, SLC24A4, TRPC4, MFAP3L, HTR3A, ARF6, RAPGEF3, TRPV4, ACP1, PLCE1, TJP2, SLC22A3, PROM1, ALCAM, ITM2B, CSF1R, ATP6V1G1, HCK, FGFR1, RAPGEF2, DMD, ENG, ANO5, ZMAT3, MYO1C, SOCS6, PRSS55, UTRN, MRC1, SH2B2, GRAMD1A, C6, ABCC2, CD14, SLC9A3, SLC24A2, ZC4H2, KCNMB3, CD160, CLDN12, IL12RB2, KCNIP2, HYLS1, CLEC12B, UNC93A, GPR55, ZAP70, SSTR5, MTM1, TBC1D2, CD163, ABCA1, CACNA1F, ABCC1, ARRDC4, DGKH, AQP2, ANXA2, NFE2L2, CDH6, CIAO3, GRAMD2A, SLC22A17, HTR1B, GRIN2B, MRAP, GABRB2, SLCO5A1, DAGLB, HCN1, XPR1, CLCA2, PIP5K1A, PLEK, NEDD1, TAAR5, KCNQ5, EPGN, MPL, AP2B1, ADGRB3, AHNAK2, FLT1, ALPI, PKP1, EPB41, CD19, ANO4, MPP7, NDRG1, CYBRD1, EVA1A, SLC38A1, SLC23A1, JAML, IGDCC4, SLC4A11, CHRM2, ENOX1, FADD, SLC30A1, HTR2C, DSP, UMOD, CUBN, MMP25, ADH7, PRSS8, IL17RB, KCNJ2, SFRP1, HTR1D, TMEM198, TBC1D30, FRMPD2, PRRT2, IRS1, TM4SF5, ARHGAP21, PAQR8, NOXO1, BCORL1, WEE2, PANX1, SMAD7, KNTC1, ADTRP, KCNA6, SLC39A8, LAMP1, STX1A, APBB1, HMGB1, SLC2A5, GPR65, C1QTNF1, INHA, KCNQ2, UAP1, MTNR1B, SYNE1, TTC17, ANK3, RANGRF, PLSCR4, BST2, FYB2, ANKS1B, DGKK, CIZ1, TMPRSS11B, PCDH7, ITGA2, UBQLN2, DDX50, EPOR, GPBP1, SMO, CD72, SCUBE1, TJP1, ZNRF3, ATP11C, DSTYK, CD3E, CTSL, CLTB, NPC1, MC5R, LDLRAP1, TTLL5, BAIAP2L1, SLC7A5, CFAP157, CNTFR, LPAR4, CFTR, COLQ, STX2, RPGRIP1L, ATXN10, PLPP3, S100A13, CDC50A, S1PR1, PTGFR, WDR1, OSBPL6, LIMA1, SLC34A2, EPN3, CLTRN, NUMA1, CCR5, PARP14, PLG, TEC, HDAC3, PLSCR1, MPDZ, DUSP22, AP2S1, FOLH1, AMN, KCNJ5, SAMHD1, MCAM, NF2, PTK2, CBLIF, STIM1, KCNMB4, SLC3A2, JADE1, KCNS1, NOD2, PDAP1, GHRHR, SEPHS1, TMIGD1, SELE, NPSR1, LY9, TMED10, FCGR2B, EHBP1, CCNT2, CGN, SCN8A, SLC28A1, CHRNA3, SLC38A2, CACNA2D4, TLCD1, SCARB1, SLC2A10, PRRG4, PACSIN3, ADD1, LRATD2, RGS1, ANK1, INPP5A, OPRK1, TNF, DCT, NECAB2, CCR2, PLP2, DUOXA2, TRPA1, CDC42, LYSMD3, SCAMP5, CDC42EP2, ZBTB33, HCN4, VAV3, ANKRD13A, PTPRK, PRND, STAMBP, WDFY3, CD2AP, SURF2, EPHB1, CD6, PTPRR, ANO2, APPL2, PJA2, RALB, OPRD1, HCAR1, PTK6, EIF2B1, CD93, ADGRD1, RAMP1, AOC3, CRIPTO, ANO8, KIRREL1, HMOX2, ZDHHC5, TRPV5, ATP2B1, SLC12A3, SCN5A, ATP2B2, TLR7, CHMP4B, TPM1, CST3, GRPR, CABP2, WWC1, ITGA2B, FZD6, FHL1, TBC1D10B, DCBLD2, SLC7A2, ERBIN, SEMA4D, FZD9, NPHS2, ITGAM, VASP, PRKAR2B, WDR13, ITGAV, MACF1, AMPH, MPIG6B, CCDC88A, ITM2C, SLC38A3, EXOC1, ABCC10, ARID1B, SPPL3, ATP8B1, CLEC4D, CLDN19, RIC8A, CRLF3, CHRNA7, GPR160, ARL4D, CARMIL1, THY1, OLR1, PDGFRA, SLC5A2, LRP8, PLCG2, MARK3, VTCN1, IL6, CDK16, GNAL, ITCH, ADRB1, LAMP5, GLP1R, ATP6V0D2, CIB1, CHRNB4, SERINC5, PTPN2, KLRD1, SORBS1, GRIN2A, MCF2L, REPS1, DYSF, RTN4RL1, EPB41L2, SLITRK3, KRT10, ALOX12, CD82, NEDD9, CDH5, SPEF1, DIRAS1, EPHA3, LCE1D, ASIC1, VPS37B, SLC1A2, STEAP2, COMMD4, ARL6IP5, PROKR2, CEP55, SLC47A1, AMHR2, SRPK1, ZYX, TNFRSF10B, LRRFIP1, ACTN2, CCR3, SLC29A4, EDNRB, CCR4, ADRB2, PLPP2, JAG1, ATP1A4, NCAM1, KCNE3, RACGAP1, PRKD1, SLC22A16, FAM107A, KCNJ3, CLCN3, GSDME, GNAI3, SLC16A12, VSIR, GRIN3A, CHIC2, CNST, GAB2, ZDHHC20, ARHGAP25, CD320, DAAM1, SDE2, CADM1, KCNC3, LRP1, TRAPPC14, ATP8B4, RAB10, ADCY2, DYNAP, DPP6, ARL4C, TSPAN1, WDR6, LCP2, GNB4, SCN10A, YIPF1, SNX27, SLC6A4, ATP1A2, CTNNA1, LAPTM5, FASLG, TMEM47, LPXN, IL7R, LAT, GPR35, MASTL, NRG1, MARVELD2, C2CD5, DLG4, CABP1, SLC34A1, BLVRB, SCN1B, RIT2, CALY, KCNAB2, IL12RB1, ABCG8, TMEM150B, SSTR1, MCTS1, FCHO1, ANTXR1, GNAI2, CHRND, KCNN4, MUC20, CLIP3, ADGRG2, ATP1A1, TNFRSF11A, KCNK1, AP2A1, CD33, CNFN, CUL3, GRM6, MORF4L2, TLCD2, CTNND1, BTBD8, STX3, MISP, NSFL1C, RHOB, CNKSR2, RHOJ, MEN1, EFR3B, CNNM2, NOXA1, NMBR, CLCN1, TRAF7, YWHAH, KLHL7, GNG3, RIPOR2, TRPM8, MME, CHMP3, KEL, CALCRL, MEP1B, ADAP1, GNB1, MAG, RRP12, SRA1, CACNB4, DOCK5, TRPC1, KCNB1, GGT7, CLDN10, FFAR3, GJA5, ACSBG1, B4GALT1, TMEM131L, IL18R1, EMILIN1, CTNS, SLC11A1, CR1L, STRN3, NECTIN4, HTR2A, AMER2, ACVRL1, L1CAM, GPR20, ATP10A, EMP1, GPR146, DNAJC5, ADRA1B, USP32, PI4KA, SEMA6D, RTN4RL2, PDYN, RASA4, AQP4, RHBDF2, AOC1, XKR8, SLC39A4, KCNIP1, SLC9A7, TBC1D5, GPR63, STAB1, TMEFF1, LIMD1, SCN1A, ORAI1, CDHR5, EEPD1, SLC41A1, CSNK1D, GRB14, STX4, FLOT1, KLF9, TMEM97, CACNG4, KCNH8, LRRC8A, OCRL, PKD2L1, ECRG4, DRC4, SLC5A6, PXK, PPM1A, S1PR3, PAG1, PPP1CB, ADIPOR1, ENAH, ALPK2, KCNH2, SLC35G2, DNAJC9, CSF1, TMEM98, NCF2, GNA11, GLRA2, PPIL2, CRTAM, FCHO2, CHP1, RAB11FIP2, KCND2, IYD, CELSR2, CACNA1S, SGCE, RAP2A, GABBR2, OBSCN, ATP6V1G3, RYR1, RP2, CALD1, SNTG2, RAP2C, TSPAN5, PIP4K2A, CD274, PLXNB1, CPEB3, MMP16, FAM171A1, SLC5A5, IL6R, MINAR1, PIP4K2B, ENO1, RPL36AL, SLC7A3, ADRA2C, TLR1, NTRK2, TNFRSF25, SLC22A1, CDK5, KNSTRN, WDR73, GCA, CDH17, LGR5, ALDH3A1, TLR8, GRIK5, MARCKSL1, PDXP, VIL1, ABCC6, SORL1, TCN1, SLC39A2, GP1BA, APC, CACNB2, GAS1, ZFYVE19, ATP6V1B1, MAPKAP1, LCP1, ANO7, AQP1, TM7SF3, MSN, AJAP1, AMOT, SLC26A2, IL10RA, ILDR1, MLKL, PRRC2A, RET, NR1I4, CC2D1A, SNX9, ITGA6, MIEN1, SLC6A5, LITAF, FERMT2, EEF1A1, ATP12A, CCDC78, SLC15A1, ENPP3, TULP1, OSGEP, KLRC3, JCAD, SMAGP, PPP4C, HYCC1, ASPSCR1, CLDN6, PRC1, TSPO2, UBA52, GLRA3, PLP1, ARHGEF18, ABTB1, FAP, ANGPT1, MYO1B, TNIK, PRKAR1A, SORT1, SLC13A3, AVPR1A, AVPR1B, TTC7B, CD24, PTGDR, USP14, F2, FMNL3, ESYT2, ANO1, ALK, PKP4, IL18RAP, GPBAR1, BMPR2, AQP5, TMPRSS6, PTCH1, NT5E, DGKD, AIF1, NMRK2, LCK, HTR1F, SLITRK6, UCHL1, PIGR, SLC1A5, SLC46A1, PTPRS, TJP3, ZDHHC22, SGIP1, SLC39A14, PRKCB, WAS, PDE9A, NIBAN2, NELFE, ABCC3, TREML1, SCN3B, SKAP1, SCUBE2, ZNRF2, IVL, JPT2, CYTH1, PTPRE, P2RX4
Column: oc5c00520_si_003.xlsx-Tab2_TPs_and_FPs-TP

Paper: PMC12464768 (part 2 of 3)
